Paper: PMC8606211
Source: Rummagene, which extracts columns of genes from supplementary tables. Genes are given as human symbols even where the study used another organism, and not in the table's order.

Column: MGG3-9-e1828-s006.doc-0-Supplemental_Table_9_Common_genes_among_SBP_DBP_PP_and_MAP
Caption: 8 subfamily D member 1 (OR8D1, OMIM accession number: NA) and so on (Table **S9**)  Table S9  Click here for additional data file
Genes (44): ADPRM, ANGPTL7, ARG1, AS3MT, ATP6V0B, ATP6V0E2, BCL2A1, BORA, C10orf53, CHST14, CMKLR2, CNGB1, DNAJC17, EPHA4, FLVCR2, GARIN5B, GHRHR, GPR132, GTF2A1L, HAPLN1, HS6ST1, KLF17, MBD3, MRPL18, NAP1L1, NMS, OR1L3, OR8D1, PFKFB3, PHGR1, PSMB3, QTRT2, RUFY3, SFXN4, SLC22A1, SLC35B2, STING1, STON1-GTF2A1L, THRB, TMEM220, TRIO, WIF1, ZNF580, ZNF682

Column: MGG3-9-e1828-s009.doc-0-Supplemental_Table_8_The_top_20_genes_from_VEGAS2_gene-based_analysis_showing_the_strongest_association_with_MAP_level_in_typed_GWAS_data_1
Caption: the top 20 genes of SBP, DBP, PP and MAP were shown in Tables **[Link]**  Table S8  Click here for additional data file
Genes (15): ANGPTL7, AP4B1, ASAP1, BCL2A1, BORA, EGFR, FEV, GTF2A1L, KCNK7, MZT1, SLC35B2, SLC37A4, TFF2, TRAPPC4, ZNF682

Column: MGG3-9-e1828-s002.doc-0-Supplemental_Table_7_The_top_20_genes_from_VEGAS2_gene-based_analysis_showing_the_strongest_association_with_PP_level_in_typed_GWAS_data_1
Caption: the top 20 genes of SBP, DBP, PP and MAP were shown in Tables **[Link]**  Table S7  Click here for additional data file
Genes (18): ABHD1, ATG14, BMP15, ELF4, IPO4, ITLN2, KIF12, LCN1, OR8D2, ORMDL2, RINL, SNRNP40, TACSTD2, THRB, THTPA, ZDHHC4, ZFHX2, ZNF576

Column: MGG3-9-e1828-s012.doc-0-Supplemental_Table_6_The_top_20_genes_from_VEGAS2_gene-based_analysis_showing_the_strongest_association_with_DBP_level_in_typed_GWAS_data_1
Caption: the top 20 genes of SBP, DBP, PP and MAP were shown in Tables **[Link]**  Table S6  Click here for additional data file
Genes (17): COL5A1, DTD2, EGFR, FBLIM1, FEV, LRRN2, MISP, NUCKS1, OR5M11, OR5T2, S100A9, SLC37A4, SPZ1, TFF2, TRAPPC4, ZNF619, ZSWIM5

Column: MGG3-9-e1828-s007.doc-0-Supplemental_Table_5_The_top_20_genes_from_VEGAS2_gene-based_analysis_showing_the_strongest_association_with_SBP_level_in_typed_GWAS_data_1
Caption: the top 20 genes of SBP, DBP, PP and MAP were shown in Tables **[Link]**  Table S5  Click here for additional data file
Genes (19): ANGPTL7, BCL2A1, CD1A, GHRHR, GTF2A1L, IPO4, KCNK7, MBD3, OR8D1, ORMDL2, PSMB3, RINL, SLC35B2, SLC37A4, THRB, TMEM220, ZNF576, ZNF580, ZNF682
